Paper: PMC6947958
Gene lists read by software from the paper's tables and supplementary files (Rummagene). Names were converted to human gene symbols, whatever the organism studied; row order is not kept.

Column: 13148_2019_804_MOESM3_ESM.xlsx-S2-DMRs-Unnamed_9
Caption: (probes) passed the quality control criteria and were retained for analysis. The comparison identified 955**3**  Additional file 3: Table S1. CpG sites showing differential methylation levels between Rahman syndrome (RMNS) and controls. Table S2. Regions showing differential methylation levels between RMNS and controls. Table S3. Classification scores generated for various blood cells. Table S4. Gene-set enrichment analysis on Reactome pathways for genes with hypomethylated regions in RMNS
Genes (322): A1BG, ACRBP, ACSL6, ADAMTS2, ADARB2, ADCY8, ADGRA1, ADGRA2, ADGRD1, AGAP2, AHDC1, AHNAK, AHRR, AIRE, AKR7L, ALOX5, ALPG, ANGPTL2, ANKRD33, ANXA2R, APC2, APCDD1L, APOB, ARHGEF17, ARHGEF4, ASAP3, ATOSA, ATP11A, ATP8A2, ATP8B3, AURKC, B2M, BAG2, BAHCC1, BCAT1, BFSP2, BHMT2, BOLA2, BTBD19, C17orf75, C19orf25, C19orf84, C1GALT1C1L, C1orf54, C2orf81, C5orf63, C8orf74, CACNA1C, CACNA2D2, CCDC102A, CCDC166, CCDC180, CCDC181, CCDC88C, CCNP, CDH13, CDH20, CDH9, CDHR1, CDK11B, CDK18, CDK6, CDX1, CENPB, CFHR4, CHLSN, CHST1, CLDN9, CPLANE1, CRACDL, CRIP2, CRISP2, CRTAC1, CRYL1, CSGALNACT1, CYTH1, CYTH3, DAO, DDX43, DFFB, DIP2C, DLEU7, DLGAP1, DLGAP2, DMGDH, DNAH1, DNAH17, DNAJB13, DPP10, DPPA5, DUSP29, ELL2, EMC4, ENOSF1, ERVFRD-1, ESPNL, EXOC3L2, FAM131A, FAM171A2, FAM228A, FAM228B, FAM90A1, FBXL13, FBXO47, FBXO5, FEZ2, FSTL3, GABRB3, GALNT9, GCSAML, GLI2, GMDS, GNAT1, GNG4, GPR39, GREM2, GRIN1, GRIN2D, GRIP1, GRK4, H2BC14, H3C6, HCAR1, HDHD5, HIVEP3, HNRNPA1, HORMAD2, HOXB6, HYLS1, IFFO2, IFITM1, IFRD1, IFT140, IGF2BP1, IL17C, IL1A, IQCJ-SCHIP1, ITGA6, IZUMO1, JHY, KASH5, KCNG1, KCNK15, KCNMB3, KCNQ1, KCNQ2, KCNT1, KIAA1217, KIF26B, KLF13, KLHDC7B, KLHL30, KLK8, KLK9, KRT12, LAMB2, LDHAL6A, LGALS8, LIPA, LMTK3, LRMDA, LRRC17, LTBP3, LY96, LYPD1, MAD1L1, MAGI1, MAN2B1, MAP3K6, MAPK4, MAST4, MCRIP2, MED22, MEGF6, MGMT, MLF2, MOBP, MTMR11, MX2, MYH14, MYO1F, MYRF, NAPSA, NBPF10, NBPF20, NDRG4, NDUFAF6, NFIX, NHERF1, NKAPL, NLGN2, NOTCH1, NPAS3, NR1H2, NTNG1, OBI1, OOEP, OR2C3, OXR1, PABPC3, PACRG, PANX2, PARD3, PARP9, PCCA, PF4V1, PGAM2, PGLYRP2, PI16, PIGZ, PINLYP, PITPNC1, PIWIL1, PKD1, PKP3, PLCD3, PLD3, PLEKHH2, PLEKHH3, PLXNB2, POMC, POU6F2, PPP1R3G, PRDM1, PROSER2, PRSS21, PRSS36, PRX, PTCHD4, PTGR3, PTMS, PTPRD, PTPRE, PTPRK, PTPRN2, PXDNL, PXN, R3HDM4, RABGAP1L, RAI1, RALGPS1, RASGEF1C, RASIP1, RBFOX1, RD3, RHOD, RIMBP2, RIN3, RPL27A, RTKN, RUFY1, RUNX1, SACK1A, SARM1, SCHIP1, SCRT2, SDCCAG8, SDHAF1, SEMA6C, SEPHS1, SIGLEC15, SIPA1, SLC17A5, SLC27A1, SLC35E2B, SLC35F3, SLC38A11, SLC6A18, SLC9A3, SLC9C1, SLX1A, SMIM13, SMIM24, SORBS2, SPACA1, SPATS2, SPIB, SPIDR, SPMAP1, SRXN1, STK32C, SULT1A4, SYCP1, TACC2, TBX3, TEF, TESMIN, THSD4, TLE2, TMEM132C, TMEM204, TMEM225B, TNRC6C, TONSL, TPGS1, TRPM1, TRPM2, TSHZ2, TSKS, TSPYL5, UPB1, UQCC4, USH1G, USP6, VGLL4, VWA3B, WDR27, WFIKKN2, WRN, YWHAG, ZBTB46, ZCCHC14, ZFPM1, ZKSCAN4, ZNF232, ZNF385A, ZNF469, ZNF497, ZNF536, ZNF541, ZNF575, ZNF707
